Gene lists read by software from the paper's tables and supplementary files (Rummagene). Names were converted to human gene symbols, whatever the organism studied; row order is not kept.

Genes (5): OLFM3 CRBN DPH5 S1PR1 LRRN1
Column: ajas-26-5-603-1.nxml--Candidate_gene; ajas-26-5-603-1.nxml--Gene_Name
Caption: we conducted likelihood ratio tests comparing a one-ratio model to a two-ratio alternative model. **Table 3**  Likelihood estimates of different evolutionary models (Model0 vs Model2)S1PR1DPH5OLFM3LRRN1CRBN

Paper: PMC4093327
